Paper: PMC11492498
Source: Rummagene, which extracts columns of genes from supplementary tables. Genes are given as human symbols even where the study used another organism, and not in the table's order.

Column: 13019_2024_Article_3114.nxml-Table_2-Gene_name
Genes (25): AHCYL1, AMBP, AMY1A, ANG, APOF, AZGP1, BST1, DEFA1, EPHX4, F7, F9, GSTP1, IGF2R, IL13RA1, INHBC, LGALS3BP, MBL2, MGAT1, PMFBP1, PRKCSH, RNASET2, SERPINB3, SHISA5, SRI, TIMD4
